Paper: PMC9027483
Gene lists read by software from the paper's tables and supplementary files (Rummagene). Names were converted to human gene symbols, whatever the organism studied; row order is not kept.

Column: pharmaceutics-14-00880.nxml--Formula; pharmaceutics-14-00880.nxml--Run_Order_Batch_No; pharmaceutics-14-00880.nxml--Formulations; pharmaceutics-14-00880.nxml--Formulation_Number
Caption: water [19]. All post-compression parameters and independent variables are listed in Table 4 and **Table 5**  Three factors, three levels factorial design layout showing factor combinations and response parameters of TLM-FDTsF1F2F3F4F5F6F7F8F9F10F11F12F13F14F15
Genes (10): ATP5PF, F10, F11, F12, F2, F3, F5, F7, F8, F9
